Source: Rummagene, which extracts columns of genes from supplementary tables. Genes are given as human symbols even where the study used another organism, and not in the table's order.

Genes (1628): ADNP, ADNP2, AEBP1, AEBP2, AHCTF1, AHDC1, AHR, AHRR, AIRE, AKAP8, AKAP8L, AKNA, ALX1, ALX3, ALX4, ANHX, ANKZF1, AR, ARGFX, ARHGAP35, ARID2, ARID3A, ARID3B, ARID3C, ARID5A, ARID5B, ARNT, ARNT2, ARX, ASCL1, ASCL2, ASCL3, ASCL4, ASCL5, ASH1L, ATF1, ATF2, ATF3, ATF4, ATF5, ATF6, ATF6B, ATF7, ATMIN, ATOH1, ATOH7, ATOH8, BACH1, BACH2, BARHL1, BARHL2, BARX1, BARX2, BATF, BATF2, BATF3, BAZ2A, BAZ2B, BBX, BCL11A, BCL11B, BCL6, BCL6B, BHLHA15, BHLHA9, BHLHE22, BHLHE23, BHLHE40, BHLHE41, BMAL1, BMAL2, BNC1, BNC2, BORCS8-MEF2B, BPTF, BRF2, BSX, CAMTA1, CAMTA2, CARF, CASZ1, CBLL2, CBX2, CC2D1A, CCDC169-SOHLH2, CCDC17, CDC5L, CDX1, CDX2, CDX4, CEBPA, CEBPB, CEBPD, CEBPE, CEBPG, CEBPZ, CENPA, CENPB, CENPS, CENPT, CENPX, CGGBP1, CHAMP1, CHCHD3, CIC, CLOCK, CPEB1, CPXCR1, CREB1, CREB3, CREB3L1, CREB3L2, CREB3L3, CREB3L4, CREB5, CREBL2, CREBZF, CREM, CRX, CSRNP1, CSRNP2, CSRNP3, CTCF, CTCFL, CUX1, CUX2, CXXC1, CXXC4, CXXC5, DACH1, DACH2, DBP, DBX1, DBX2, DDIT3, DEAF1, DLX1, DLX2, DLX3, DLX4, DLX5, DLX6, DMBX1, DMRT1, DMRT2, DMRT3, DMRTA1, DMRTA2, DMRTB1, DMRTC2, DMTF1, DNMT1, DNTTIP1, DOT1L, DPF1, DPF3, DPRX, DR1, DRAP1, DRGX, DUX1, DUX3, DUX4, DUXA, DZIP1, E2F1, E2F2, E2F3, E2F4, E2F5, E2F6, E2F7, E2F8, E4F1, EBF1, EBF2, EBF3, EBF4, EEA1, EGR1, EGR2, EGR3, EGR4, EHF, ELF1, ELF2, ELF3, ELF4, ELF5, ELK1, ELK3, ELK4, EMX1, EMX2, EN1, EN2, EOMES, EPAS1, ERF, ERG, ESR1, ESR2, ESRRA, ESRRB, ESRRG, ESX1, ETS1, ETS2, ETV1, ETV2, ETV3, ETV3L, ETV4, ETV5, ETV6, ETV7, EVX1, EVX2, FAM170A, FBXL19, FERD3L, FEV, FEZF1, FEZF2, FIGLA, FIZ1, FLI1, FLYWCH1, FOS, FOSB, FOSL1, FOSL2, FOXA1, FOXA2, FOXA3, FOXB1, FOXB2, FOXC1, FOXC2, FOXD1, FOXD2, FOXD3, FOXD4, FOXD4L1, FOXD4L3, FOXD4L4, FOXD4L5, FOXD4L6, FOXE1, FOXE3, FOXF1, FOXF2, FOXG1, FOXH1, FOXI1, FOXI2, FOXI3, FOXJ1, FOXJ2, FOXJ3, FOXK1, FOXK2, FOXL1, FOXL2, FOXM1, FOXN1, FOXN2, FOXN3, FOXN4, FOXO1, FOXO3, FOXO4, FOXO6, FOXP1, FOXP2, FOXP3, FOXP4, FOXQ1, FOXR1, FOXR2, FOXS1, GABPA, GATA1, GATA2, GATA3, GATA4, GATA5, GATA6, GATAD2A, GATAD2B, GBX1, GBX2, GCM1, GCM2, GFI1, GFI1B, GLI1, GLI2, GLI3, GLI4, GLIS1, GLIS2, GLIS3, GLMP, GLYR1, GMEB1, GMEB2, GPBP1, GPBP1L1, GRHL1, GRHL2, GRHL3, GSC, GSC2, GSX1, GSX2, GTF2B, GTF2I, GTF2IRD1, GTF2IRD2, GTF2IRD2B, GTF3A, GZF1, HAND1, HAND2, HBP1, HDX, HELT, HES1, HES2, HES3, HES4, HES5, HES6, HES7, HESX1, HEY1, HEY2, HEYL, HHEX, HIC1, HIC2, HIF1A, HIF3A, HINFP, HIVEP1, HIVEP2, HIVEP3, HLF, HLX, HMBOX1, HMG20A, HMG20B, HMGA1, HMGA2, HMGN3, HMX1, HMX2, HMX3, HNF1A, HNF1B, HNF4A, HNF4G, HOMEZ, HOXA1, HOXA10, HOXA11, HOXA13, HOXA2, HOXA3, HOXA4, HOXA5, HOXA6, HOXA7, HOXA9, HOXB1, HOXB13, HOXB2, HOXB3, HOXB4, HOXB5, HOXB6, HOXB7, HOXB8, HOXB9, HOXC10, HOXC11, HOXC12, HOXC13, HOXC4, HOXC5, HOXC6, HOXC8, HOXC9, HOXD1, HOXD10, HOXD11, HOXD12, HOXD13, HOXD3, HOXD4, HOXD8, HOXD9, HSF1, HSF2, HSF4, HSF5, HSFX1, HSFX2, HSFY1, HSFY2, IKZF1, IKZF2, IKZF3, IKZF4, IKZF5, INSM1, INSM2, IRF1, IRF2, IRF3, IRF4, IRF5, IRF6, IRF7, IRF8, IRF9, IRX1, IRX2, IRX3, IRX4, IRX5, IRX6, ISL1, ISL2, ISX, JAZF1, JDP2, JRK, JRKL, JUN, JUNB, JUND, KAT7, KCMF1, KCNIP3, KDM2A, KDM2B, KDM5B, KIN, KLF1, KLF10, KLF11, KLF12, KLF13, KLF14, KLF15, KLF16, KLF17, KLF2, KLF3, KLF4, KLF5, KLF6, KLF7, KLF8, KLF9, KMT2A, KMT2B, L3MBTL1, L3MBTL3, L3MBTL4, LBX1, LBX2, LCOR, LCORL, LEF1, LEUTX, LHX1, LHX2, LHX3, LHX4, LHX5, LHX6, LHX8, LHX9, LIN28A, LIN28B, LIN54, LMX1A, LMX1B, LTF, LYL1, MAF, MAFA, MAFB, MAFF, MAFG, MAFK, MAX, MAZ, MBD1, MBD2, MBD3, MBD4, MBD6, MBNL2, MECOM, MECP2, MEF2A, MEF2B, MEF2C, MEF2D, MEIS1, MEIS2, MEIS3, MEOX1, MEOX2, MESP1, MESP2, MGA, MITF, MIXL1, MKX, MLX, MLXIP, MLXIPL, MNT, MNX1, MSANTD1, MSANTD3, MSANTD4, MSC, MSGN1, MSX1, MSX2, MTERF1, MTERF2, MTERF3, MTERF4, MTF1, MTF2, MXD1, MXD3, MXD4, MXI1, MYB, MYBL1, MYBL2, MYC, MYCL, MYCN, MYF5, MYF6, MYNN, MYOD1, MYOG, MYPOP, MYRF, MYRFL, MYSM1, MYT1, MYT1L, MZF1, NACC2, NAIF1, NANOG, NANOGNB, NANOGP8, NCOA1, NCOA2, NCOA3, NEUROD1, NEUROD2, NEUROD4, NEUROD6, NEUROG1, NEUROG2, NEUROG3, NFAT5, NFATC1, NFATC2, NFATC3, NFATC4, NFE2, NFE2L1, NFE2L2, NFE2L3, NFIA, NFIB, NFIC, NFIL3, NFIX, NFKB1, NFKB2, NFX1, NFXL1, NFYA, NFYB, NFYC, NHLH1, NHLH2, NKRF, NKX1-1, NKX1-2, NKX2-1, NKX2-2, NKX2-3, NKX2-4, NKX2-5, NKX2-6, NKX2-8, NKX3-1, NKX3-2, NKX6-1, NKX6-2, NKX6-3, NME2, NOBOX, NOTO, NPAS1, NPAS2, NPAS3, NPAS4, NR0B1, NR1D1, NR1D2, NR1H2, NR1H3, NR1H4, NR1I2, NR1I3, NR2C1, NR2C2, NR2E1, NR2E3, NR2F1, NR2F2, NR2F6, NR3C1, NR3C2, NR4A1, NR4A2, NR4A3, NR5A1, NR5A2, NR6A1, NRF1, NRL, OLIG1, OLIG2, OLIG3, ONECUT1, ONECUT2, ONECUT3, OSR1, OSR2, OTP, OTX1, OTX2, OVOL1, OVOL2, OVOL3, PA2G4, PATZ1, PAX1, PAX2, PAX3, PAX4, PAX5, PAX6, PAX7, PAX8, PAX9, PBX1, PBX2, PBX3, PBX4, PCGF2, PCGF6, PDX1, PEG3, PGR, PHF1, PHF20, PHF21A, PHOX2A, PHOX2B, PIN1, PITX1, PITX2, PITX3, PKNOX1, PKNOX2, PLAG1, PLAGL1, PLAGL2, PLSCR1, POGK, POU1F1, POU2AF1, POU2F1, POU2F2, POU2F3, POU3F1, POU3F2, POU3F3, POU3F4, POU4F1, POU4F2, POU4F3, POU5F1, POU5F1B, POU5F2, POU6F1, POU6F2, PPARA, PPARD, PPARG, PRDM1, PRDM10, PRDM12, PRDM13, PRDM14, PRDM15, PRDM16, PRDM2, PRDM4, PRDM5, PRDM6, PRDM8, PRDM9, PREB, PRMT3, PROP1, PROX1, PROX2, PRR12, PRRX1, PRRX2, PTF1A, PURA, PURB, PURG, RAG1, RARA, RARB, RARG, RAX, RAX2, RBAK, RBCK1, RBPJ, RBPJL, RBSN, REL, RELA, RELB, REPIN1, REST, REXO4, RFX1, RFX2, RFX3, RFX4, RFX5, RFX6, RFX7, RFX8, RHOXF1, RHOXF2, RHOXF2B, RLF, RORA, RORB, RORC, RREB1, RUNX1, RUNX2, RUNX3, RXRA, RXRB, RXRG, SAFB, SAFB2, SALL1, SALL2, SALL3, SALL4, SATB1, SATB2, SCAND3, SCMH1, SCML4, SCRT1, SCRT2, SCX, SEBOX, SETBP1, SETDB1, SETDB2, SGSM2, SHOX, SHOX2, SIM1, SIM2, SIX1, SIX2, SIX3, SIX4, SIX5, SIX6, SKI, SKIL, SKOR1, SKOR2, SLC2A4RG, SMAD1, SMAD3, SMAD4, SMAD5, SMAD9, SMYD3, SNAI1, SNAI2, SNAI3, SNAPC2, SNAPC4, SNAPC5, SOHLH1, SOHLH2, SON, SOX1, SOX10, SOX11, SOX12, SOX13, SOX14, SOX15, SOX17, SOX18, SOX2, SOX21, SOX3, SOX30, SOX4, SOX5, SOX6, SOX7, SOX8, SOX9, SP1, SP100, SP110, SP140, SP140L, SP2, SP3, SP4, SP5, SP6, SP7, SP8, SP9, SPDEF, SPEN, SPI1, SPIB, SPIC, SPZ1, SRCAP, SREBF1, SREBF2, SRF, SRY, ST18, STAT1, STAT2, STAT3, STAT4, STAT5A, STAT5B, STAT6, TAL1, TAL2, TBP, TBPL1, TBPL2, TBR1, TBX1, TBX10, TBX15, TBX18, TBX19, TBX2, TBX20, TBX21, TBX22, TBX3, TBX4, TBX5, TBX6, TBXT, TCF12, TCF15, TCF20, TCF21, TCF23, TCF24, TCF3, TCF4, TCF7, TCF7L1, TCF7L2, TCFL5, TEAD1, TEAD2, TEAD3, TEAD4, TEF, TERB1, TERF1, TERF2, TET1, TET2, TET3, TFAP2A, TFAP2B, TFAP2C, TFAP2D, TFAP2E, TFAP4, TFCP2, TFCP2L1, TFDP1, TFDP2, TFDP3, TFE3, TFEB, TFEC, TGIF1, TGIF2, TGIF2LX, TGIF2LY, THAP1, THAP10, THAP11, THAP12, THAP2, THAP3, THAP4, THAP5, THAP6, THAP7, THAP8, THAP9, THRA, THRB, THYN1, TIGD1, TIGD2, TIGD3, TIGD4, TIGD5, TIGD6, TIGD7, TLX1, TLX2, TLX3, TMF1, TOPORS, TP53, TP63, TP73, TPRX1, TRAFD1, TRERF1, TRPS1, TSC22D1, TSHZ1, TSHZ2, TSHZ3, TTF1, TWIST1, TWIST2, UBP1, UNCX, USF1, USF2, USF3, VAX1, VAX2, VDR, VENTX, VEZF1, VSX1, VSX2, WIZ, WT1, XBP1, XPA, YBX1, YBX2, YBX3, YY1, YY2, ZBED1, ZBED11, ZBED2, ZBED3, ZBED4, ZBED5, ZBED6, ZBTB1, ZBTB10, ZBTB11, ZBTB12, ZBTB14, ZBTB16, ZBTB17, ZBTB18, ZBTB2, ZBTB20, ZBTB21, ZBTB22, ZBTB24, ZBTB25, ZBTB26, ZBTB3, ZBTB32, ZBTB33, ZBTB34, ZBTB35, ZBTB37, ZBTB38, ZBTB39, ZBTB4, ZBTB40, ZBTB41, ZBTB42, ZBTB43, ZBTB44, ZBTB45, ZBTB46, ZBTB47, ZBTB48, ZBTB49, ZBTB5, ZBTB6, ZBTB7A, ZBTB7B, ZBTB7C, ZBTB8A, ZBTB8B, ZBTB9, ZC3H8, ZEB1, ZEB2, ZFAT, ZFHX2, ZFHX3, ZFHX4, ZFP1, ZFP14, ZFP2, ZFP28, ZFP3, ZFP30, ZFP37, ZFP41, ZFP42, ZFP57, ZFP62, ZFP64, ZFP69, ZFP69B, ZFP82, ZFP90, ZFP91, ZFP92, ZFPM1, ZFPM2, ZFTA, ZFX, ZFY, ZGLP1, ZGPAT, ZHX1, ZHX2, ZHX3, ZIC1, ZIC2, ZIC3, ZIC4, ZIC5, ZIK1, ZIM2, ZIM3, ZKSCAN1, ZKSCAN2, ZKSCAN3, ZKSCAN4, ZKSCAN5, ZKSCAN7, ZKSCAN8, ZMAT1, ZMAT4, ZNF10, ZNF100, ZNF101, ZNF107, ZNF112, ZNF114, ZNF117, ZNF12, ZNF121, ZNF124, ZNF132, ZNF133, ZNF134, ZNF135, ZNF136, ZNF138, ZNF14, ZNF140, ZNF141, ZNF142, ZNF143, ZNF146, ZNF148, ZNF154, ZNF155, ZNF157, ZNF16, ZNF160, ZNF165, ZNF169, ZNF17, ZNF174, ZNF175, ZNF177, ZNF18, ZNF180, ZNF181, ZNF182, ZNF184, ZNF189, ZNF19, ZNF195, ZNF197, ZNF2, ZNF20, ZNF200, ZNF202, ZNF205, ZNF207, ZNF208, ZNF211, ZNF212, ZNF213, ZNF214, ZNF215, ZNF217, ZNF219, ZNF22, ZNF221, ZNF222, ZNF223, ZNF224, ZNF225, ZNF226, ZNF227, ZNF229, ZNF23, ZNF230, ZNF232, ZNF233, ZNF234, ZNF235, ZNF236, ZNF239, ZNF24, ZNF248, ZNF25, ZNF250, ZNF251, ZNF253, ZNF254, ZNF256, ZNF257, ZNF26, ZNF260, ZNF263, ZNF264, ZNF266, ZNF267, ZNF268, ZNF273, ZNF274, ZNF275, ZNF276, ZNF277, ZNF28, ZNF280A, ZNF280B, ZNF280C, ZNF280D, ZNF281, ZNF282, ZNF283, ZNF284, ZNF285, ZNF286A, ZNF287, ZNF292, ZNF296, ZNF3, ZNF30, ZNF300, ZNF302, ZNF304, ZNF311, ZNF316, ZNF317, ZNF318, ZNF319, ZNF32, ZNF320, ZNF322, ZNF324, ZNF324B, ZNF326, ZNF329, ZNF331, ZNF333, ZNF334, ZNF335, ZNF337, ZNF33A, ZNF33B, ZNF34, ZNF341, ZNF343, ZNF345, ZNF346, ZNF347, ZNF35, ZNF350, ZNF354A, ZNF354B, ZNF354C, ZNF358, ZNF362, ZNF365, ZNF366, ZNF367, ZNF37A, ZNF382, ZNF383, ZNF384, ZNF385A, ZNF385B, ZNF385C, ZNF385D, ZNF391, ZNF394, ZNF395, ZNF396, ZNF397, ZNF398, ZNF404, ZNF407, ZNF408, ZNF41, ZNF410, ZNF414, ZNF415, ZNF416, ZNF417, ZNF418, ZNF419, ZNF420, ZNF423, ZNF425, ZNF426, ZNF428, ZNF429, ZNF43, ZNF430, ZNF431, ZNF432, ZNF433, ZNF436, ZNF438, ZNF439, ZNF44, ZNF440, ZNF441, ZNF442, ZNF443, ZNF444, ZNF445, ZNF446, ZNF449, ZNF45, ZNF451, ZNF454, ZNF460, ZNF461, ZNF462, ZNF467, ZNF468, ZNF469, ZNF470, ZNF471, ZNF473, ZNF474, ZNF479, ZNF48, ZNF480, ZNF483, ZNF484, ZNF485, ZNF486, ZNF487, ZNF488, ZNF490, ZNF491, ZNF492, ZNF493, ZNF496, ZNF497, ZNF500, ZNF501, ZNF502, ZNF503, ZNF506, ZNF507, ZNF510, ZNF511, ZNF512, ZNF512B, ZNF513, ZNF514, ZNF516, ZNF517, ZNF518A, ZNF518B, ZNF519, ZNF521, ZNF524, ZNF525, ZNF526, ZNF527, ZNF528, ZNF529, ZNF530, ZNF532, ZNF534, ZNF536, ZNF540, ZNF541, ZNF543, ZNF544, ZNF546, ZNF547, ZNF548, ZNF549, ZNF550, ZNF551, ZNF552, ZNF554, ZNF555, ZNF556, ZNF557, ZNF558, ZNF559, ZNF560, ZNF561, ZNF562, ZNF563, ZNF564, ZNF565, ZNF566, ZNF567, ZNF568, ZNF569, ZNF57, ZNF570, ZNF571, ZNF572, ZNF573, ZNF574, ZNF575, ZNF576, ZNF577, ZNF578, ZNF579, ZNF580, ZNF581, ZNF582, ZNF583, ZNF584, ZNF585A, ZNF585B, ZNF586, ZNF587, ZNF587B, ZNF589, ZNF592, ZNF594, ZNF595, ZNF596, ZNF597, ZNF598, ZNF599, ZNF600, ZNF605, ZNF606, ZNF607, ZNF608, ZNF609, ZNF610, ZNF611, ZNF613, ZNF614, ZNF615, ZNF616, ZNF618, ZNF619, ZNF620, ZNF621, ZNF623, ZNF624, ZNF625, ZNF626, ZNF627, ZNF628, ZNF629, ZNF630, ZNF639, ZNF641, ZNF644, ZNF646, ZNF648, ZNF649, ZNF652, ZNF653, ZNF654, ZNF655, ZNF658, ZNF66, ZNF660, ZNF662, ZNF664, ZNF665, ZNF667, ZNF668, ZNF669, ZNF670, ZNF671, ZNF672, ZNF674, ZNF675, ZNF676, ZNF677, ZNF678, ZNF679, ZNF680, ZNF681, ZNF682, ZNF683, ZNF684, ZNF687, ZNF688, ZNF689, ZNF69, ZNF691, ZNF692, ZNF695, ZNF696, ZNF697, ZNF699, ZNF7, ZNF70, ZNF700, ZNF701, ZNF703, ZNF704, ZNF705A, ZNF705B, ZNF705D, ZNF705G, ZNF706, ZNF707, ZNF708, ZNF709, ZNF71, ZNF710, ZNF711, ZNF713, ZNF714, ZNF716, ZNF717, ZNF718, ZNF721, ZNF724, ZNF726, ZNF727, ZNF728, ZNF729, ZNF730, ZNF732, ZNF735, ZNF736, ZNF737, ZNF74, ZNF740, ZNF746, ZNF747, ZNF749, ZNF750, ZNF75A, ZNF75D, ZNF76, ZNF761, ZNF763, ZNF764, ZNF765, ZNF766, ZNF768, ZNF77, ZNF770, ZNF771, ZNF772, ZNF773, ZNF774, ZNF775, ZNF776, ZNF777, ZNF778, ZNF780A, ZNF780B, ZNF782, ZNF783, ZNF784, ZNF785, ZNF786, ZNF787, ZNF789, ZNF79, ZNF790, ZNF791, ZNF792, ZNF793, ZNF799, ZNF8, ZNF80, ZNF800, ZNF804A, ZNF804B, ZNF805, ZNF808, ZNF81, ZNF813, ZNF814, ZNF816, ZNF821, ZNF823, ZNF827, ZNF829, ZNF83, ZNF830, ZNF831, ZNF835, ZNF836, ZNF837, ZNF84, ZNF841, ZNF843, ZNF844, ZNF845, ZNF846, ZNF85, ZNF850, ZNF852, ZNF853, ZNF860, ZNF865, ZNF875, ZNF878, ZNF879, ZNF880, ZNF883, ZNF888, ZNF891, ZNF90, ZNF91, ZNF92, ZNF93, ZNF98, ZNF99, ZSCAN1, ZSCAN10, ZSCAN12, ZSCAN16, ZSCAN18, ZSCAN2, ZSCAN20, ZSCAN21, ZSCAN22, ZSCAN23, ZSCAN25, ZSCAN26, ZSCAN29, ZSCAN30, ZSCAN31, ZSCAN32, ZSCAN4, ZSCAN5A, ZSCAN5B, ZSCAN5C, ZSCAN9, ZUP1, ZXDA, ZXDB, ZXDC, ZZZ3
Column: 41422_2020_445_MOESM10_ESM.xlsx-human_TFs_in_nILC-Human_TFs
Caption: Supplementary Data S1

Genes (145): ACADM, ACSF3, ANKRD10, ANKRD13A, APOL2, ARHGAP9, ARHGEF7, ATOSA, ATP1B3, B3GNT7, BAG1, BAG6, BATF, BIRC3, BRD8, BTN3A3, BZW1, CAPN15, CCDC32, CCDC57, CCT8, CD69, CD81, CDC42, CDC42SE2, CERS4, CHIC2, CHP1, CMTM3, COPS3, CREM, CSNK1D, CSNK2A2, CSPP1, CTNNB1, DDHD2, DEDD, DHX30, DMXL1, DNAJB6, DNAJC3, DOCK8, DYRK2, EFHB, ELP2, EP400, ETFA, FOSB, FOXN3, FOXP1, GNG5, GPATCH8, GSE1, HERPUD1, HIBCH, HNRNPH1, HSP90AA1, HSPA1B, IL4R, IMMT, INPPL1, INTS6, ISOC1, JMJD1C, JUND, KCMF1, KDM6B, KHDRBS1, KTN1, LARP7, LGALS1, LUC7L2, MAP1LC3B2, MBD5, MED30, METTL21A, MITD1, MRFAP1L1, MRPS15, MT-ND6, NABP1, NASP, NCBP2, NCBP3, NIPSNAP2, NOP10, NPIPB2, NRF1, NUP85, NUP98, NXT1, PAFAH1B1, PHB1, PIK3C2A, PLCG2, PNN, PNRC1, POLR1C, POLR1D, POLR2B, PON2, PPP1CB, PRR14, PSMA1, PTPN2, RASGEF1B, RBM6, SAMSN1, SAR1A, SBDS, SET, SETD5, SGSM2, SLC35E1, SNX29, SP140, SP2, SPRY1, SREK1, SRPK2, SRSF3, STARD9, SYTL2, TANK, TBPL1, TCP11L2, TPT1, TRIM22, TRIR, TRRAP, TSPYL1, TUT4, UGP2, VIM, WDR7, XBP1, XCL1, YPEL3, YWHAH, ZBTB1, ZMYM2, ZNF292, ZNF326, ZNF652, ZNF706
Column: 41422_2020_445_MOESM10_ESM.xlsx-human_TFs_in_nILC-nILCs
Caption: Supplementary Data S1

Genes (106): ABCA7, ACP1, ACVR2A, ADD3, AGER, ALDH3A2, APOBEC3G, ARHGAP15, ARHGAP25, ARK2C, BTN3A3, C12orf75, C1GALT1, C1orf162, CALM2, CARD19, CARNS1, CD226, CD300A, CD7, CDC25B, CDKN2D, CLIC1, CNOT8, COPB2, CRBN, CTDSP1, CTSW, CUTC, DOP1B, DYRK2, EFHC2, EMP3, EPHA4, FCER1G, GIMAP2, GIMAP4, GIMAP6, GIMAP7, GRAMD4, GRK6, HOPX, HSH2D, IFITM1, IFITM2, IFITM3, IL17RA, IL2RA, INPP4B, ITGA6, ITGAM, ITGAX, LGALS1, LTA4H, MADD, MCRS1, MCUB, METTL23, METTL3, MYO1F, NAALADL1, NHERF1, NKIRAS2, NOSIP, NT5C, NVL, PCED1B, PIH1D1, PLD3, PLP2, POLR3C, PPM1M, PPP1R18, PRAM1, PSMC5, RASGRP2, RASSF1, RER1, RIPOR2, RRBP1, S100A10, S1PR1, S1PR4, SELL, SELPLG, SH2D1B, SH3BP2, SIGIRR, SLC39A10, SMDT1, SMIM7, SMYD3, SP1, SPECC1, TCF7, TEX264, THEMIS2, TIMP1, TMC8, TMEM123, TNFRSF4, TRABD, TSNAX, TSPAN18, TSPAN32, TXNIP
Column: 41422_2020_445_MOESM10_ESM.xlsx-human_TFs_in_nILC-B_nILCs
Caption: Supplementary Data S1

Genes (13): CD14, CD19, CD34, CLEC4C, IL3RA, IL7R, KIT, KLRB1, KLRC1, KLRD1, NCAM1, PTGDR2, PTPRC
Column: 41422_2020_445_MOESM12_ESM.xlsx-Sheet1-Lung_sorting_Fig_S1B
Caption: Supplementary Table S1

Genes (12): CD14, CD19, CD34, CLEC4C, IL3RA, IL7R, KIT, KLRB1, KLRD1, NCAM1, PTGDR2, PTPRC
Column: 41422_2020_445_MOESM12_ESM.xlsx-Sheet1-Blood_Sorting_Fig_S1A
Caption: Supplementary Table S1

Genes (10): CCR10, CCR4, CCR6, CCR7, CD4, CXCR3, CXCR5, NCAM1, PTPRC, SELL
Column: 41422_2020_445_MOESM12_ESM.xlsx-Sheet1-Blood_sorting_T_cells_Fig_S6
Caption: Supplementary Table S1

Genes (14): CD14, CD19, CD34, CD4, CLEC4C, IL3RA, IL7R, ITGAE, KIT, KLRB1, KLRD1, NCAM1, PTGDR2, PTPRC
Column: 41422_2020_445_MOESM12_ESM.xlsx-Sheet1-Gut_sorting_Fig_S1C
Caption: Supplementary Table S1

Genes (15): CD14, CD19, CD34, CD69, CLEC4C, IL17RB, IL3RA, IL7R, KIT, KLRB1, KLRD1, NCAM1, PTGDR2, PTPRC, SELL
Column: 41422_2020_445_MOESM12_ESM.xlsx-Sheet1-Blood_Lung_Tonsil_ex_vivo_stains_Fig_S4D-E_blood_ILC2_sorting_Fig_S5_and_In_vitro_cultures_Fig_5
Caption: Supplementary Table S1

Genes (17): CD14, CD19, CD34, CD69, CLEC4C, GPR183, IL3RA, IL7R, ITGB2, KIT, KLRB1, KLRD1, LTB4R, NCAM1, PTGDR2, PTPRC, SELL
Column: 41422_2020_445_MOESM12_ESM.xlsx-Sheet1-Blood_Tonsil_and_Gut_staining_Fig_2E-G_and_Fig_3C
Caption: Supplementary Table S1

Genes (382): ACP6, ACSF3, ADCY7, ADGRE5, AEBP2, AFAP1L1, AGAP3, AHRR, AKAP8, ALDH3A2, ALOX5AP, AMPD2, ANKRD10, ANXA1, AREG, ARHGDIB, ARPC2, ARPC3, ATF3, ATM, ATP1A1, ATP5MC2, ATP5ME, ATP5MJ, ATP5MK, ATP5PF, ATP6V1B2, BBS2, BCL2A1, BLZF1, BRD2, CA13, CAMK4, CAPG, CARMIL1, CCND2, CCNY, CCR6, CD3E, CD48, CD52, CD63, CD83, CD99, CDKN1A, CEP152, CEP83, CFL1, CLDND1, CLIC1, CMTM3, CNDP2, COG3, COL4A3, COMMD6, COPS2, CORO1A, COX5B, COX6B1, COX6C, COX7A2, COX7B, COX7C, COX8A, CPNE7, CREBL2, CSF2, CSNK1G3, CSTF1, CXCL2, CXCL8, CXXC5, DBI, DCK, DCXR, DDX3Y, DECR1, DGKA, DNAJB1, DUSP2, DUSP22, EGR1, EGR2, EIF3K, EIF4A3, ELAPOR1, ELOB, ELP2, EMP3, ENTPD1, ENY2, EPCAM, EPDR1, ERC1, EXT2, FAM114A1, FAU, FBXO9, FCER1G, FERMT3, FHL1, FNDC3B, FOS, FOSL2, FRS2, FTH1, FTO, GADD45B, GALT, GATA3, GBP5, GET1, GIMAP2, GMFG, GNG2, GNLY, GNPDA2, GPR18, GPR183, GRAMD2B, GRM7, H4C3, HACD2, HDAC1, HLA-DQA1, HNRNPH1, HOPX, HSP90AA1, HSPA1A, HSPA1B, ID2, IFI44L, IFITM1, IFITM2, IGFBP7, IL16, IL1R1, IL2RA, IL4R, IL7R, INTS6, ISG15, ITK, ITM2C, ITPR1, KCNS3, KIAA0232, KLF6, KLHL20, KLRB1, KLRC1, KLRF2, KTN1, LACC1, LAMP2, LAPTM5, LARP4, LAT2, LAYN, LIF, LINS1, LMNA, LNPEP, LRRC41, LRRC8D, LRRN3, LST1, LTA4H, LY9, MAPK8, MAPKAPK3, MBD5, MCL1, MED12L, MFSD6, MGAT4A, MOV10, MPZL1, MRPL33, MRPL54, MT-ATP6, MT-CO2, MT-ND1, MT-ND2, MT-ND3, MYADM, MYC, MYDGF, MYL12A, MYL12B, MYL6, NDUFA1, NDUFA12, NDUFA2, NDUFB1, NDUFB2, NDUFB3, NDUFB4, NELL2, NFIL3, NFKBID, NMD3, NMT2, NPEPPS, NR4A1, NRP1, OST4, PAM, PAPSS1, PCDH9, PCYOX1, PDZD2, PFDN5, PFN1, PGD, PGGHG, PIK3CA, PLP2, PNN, PNP, PNRC2, POGK, POLR1F, POR, PPFIBP1, PPIL2, PPP1R15A, PPP1R9A, PRDX6, PRKCA, PSMB3, PSMD10, PSME2, PTGDR, PTGS2, PUM3, RASGEF1B, RBPJ, RESF1, RGCC, ROMO1, RPL10A, RPL11, RPL19, RPL23, RPL24, RPL26, RPL27, RPL27A, RPL30, RPL31, RPL32, RPL34, RPL35, RPL35A, RPL36, RPL37, RPL37A, RPL38, RPL39, RPL41, RPLP1, RPLP2, RPS11, RPS12, RPS13, RPS14, RPS15, RPS16, RPS18, RPS19, RPS21, RPS23, RPS24, RPS25, RPS27, RPS27L, RPS4X, RPS4Y1, RPS9, S100A10, S100A11, S100A4, S100A6, SAMD8, SAMSN1, SAXO6, SCN1B, SEC61B, SEC61G, SECISBP2L, SELENOW, SELL, SELPLG, SEPHS2, SERPINA11, SESN1, SFT2D2, SH2D1B, SH3BGRL3, SH3BP2, SKIL, SLA, SLC20A1, SLC2A3, SLC44A2, SLC4A10, SNRPD2, SPINK2, SPRY1, SREK1, SRGN, SRPK2, SRRM1, SRRM2, SSR1, SSR4, STXBP4, SUB1, SYNGAP1, SYS1, SYTL3, TAF15, TAGAP, TAOK1, TASL, TBC1D31, TBCB, TECR, TFRC, THBS1, THEMIS, THUMPD3, TMC8, TMEM117, TMEM164, TMSB10, TMSB4X, TNFRSF18, TOB1, TPCN1, TPM4, TRIM4, TRMT112, TRMT9B, TRPM7, TSC22D1, TTC21B, TTC27, TTC39C, TTC5, TXN, TXNIP, TYROBP, UBA52, UBASH3A, UBL5, UQCR10, UTP4, UTRN, VAMP8, VIM, WASHC4, WDR3, XCL1, XCL2, XIAP, YY1, ZBTB1, ZBTB25, ZBTB38, ZFYVE9, ZMYND11, ZNF143, ZNF181, ZNF331, ZNF44, ZNF654, ZNF660, ZNF800, ZNF83, ZNF91
Column: 41422_2020_445_MOESM11_ESM.xlsx-Cluster_0-MAST_differential_expression_analysis_between_cluster_0_vs_cluster_1_3_and_14
Caption: Supplementary Data S2

Genes (542): ABHD12, ABRACL, ACVR2A, ADAM19, ADGRE5, AEBP2, AHNAK, AKAP8, AKR1B1, AKT3, ALDOC, ALOX5AP, AMPD2, ANKRD10, ANKRD12, ANKRD26, APC, APRT, ARAP2, AREG, ARHGAP5, ARL4A, ARPC2, ARPC3, ASNSD1, ATF3, ATG16L1, ATM, ATP5MC2, ATP5ME, ATP5MG, ATP5MJ, ATP5MK, ATP5PB, ATP5PF, ATP6V0E1, ATP9B, BANF1, BANK1, BAZ2B, BBS2, BBS9, BCL2A1, BLTP3B, BMAL1, BORCS5, BRD10, BRD2, BRK1, BTG2, C19orf53, C6orf62, CA13, CAMK4, CAPG, CAPN7, CARMIL1, CCAR1, CCDC14, CCDC91, CCND3, CCNL2, CCR7, CD2, CD22, CD300LF, CD3E, CD48, CD52, CD63, CD83, CDKN1A, CDKN1B, CEP350, CEP57, CEP68, CEP83, CFL1, CHCHD2, CHMP2A, CHST11, CIB1, CKS2, CLDND1, CLEC2D, CLIC1, CLNS1A, CLSTN3, CNOT8, CNTRL, COMMD6, COPE, CORO1A, COX4I1, COX5A, COX5B, COX6B1, COX6C, COX7A2, COX7B, COX7C, COX8A, COXFA4, CREB1, CREBL2, CSF2, CSRNP1, CSTF1, CTSB, CTSH, CXCL8, CXXC5, CYLD, DAD1, DBI, DCK, DCXR, DDX3Y, DNAJB1, DOCK8, DOK7, DST, DUSP4, DYNLRB1, DYRK2, EDF1, EEF1B2, EGR1, EGR2, EIF3K, EIF4A3, EIF5, ELAPOR1, ELOB, ELP3, ENTPD1, EPDR1, ERAP2, ERC1, EXT2, F13A1, FAM114A1, FAM162A, FAU, FBXO9, FCER1G, FES, FIS1, FKBP5, FOS, FOSL2, FOXN2, GADD45B, GALT, GET1, GFUS, GMFG, GNG2, GNG5, GNLY, GPATCH8, GPD1L, GPX4, GRAMD2B, GRM7, GSN, GSTP1, HEATR5B, HLA-DQA1, HLA-DRA, HMG20A, HNRNPA2B1, HNRNPU, HOPX, HSP90AA1, HSPA1A, HSPA1B, HSPB1, IAH1, ID2, IFI44L, IFITM1, IFITM2, IFITM3, IFNAR1, IGFBP7, IKZF1, IL16, IL18R1, IL2RA, IL4R, IL7R, INTS6, IREB2, IRF1, IST1, ITGA4, ITK, IVNS1ABP, JMJD1C, KCNS3, KLF6, KLRC1, KLRF2, KRT81, KRT86, KTN1, LAMTOR5, LAPTM5, LARP4, LCLAT1, LDLRAD4, LEKR1, LGALS3, LIF, LNPEP, LST1, LTA, LTA4H, LTB, MACF1, MAFF, MAGOH, MAX, MED12L, MEF2A, MFSD6, MGST2, MITD1, MOV10, MPG, MPHOSPH9, MPRIP, MRPL18, MRPL20, MRPL33, MT-ATP6, MT-ATP8, MT-CO2, MT-CO3, MT-ND1, MT-ND2, MT-ND3, MT-ND5, MYC, MYDGF, MYL12A, MYL12B, MYL6, NAA38, NCBP3, NCF4, NCOA1, NCOA7, NCR2, NDEL1, NDUFA1, NDUFA12, NDUFA2, NDUFA3, NDUFAF7, NDUFB1, NDUFB10, NDUFB2, NDUFB3, NDUFB4, NDUFB7, NDUFS5, NET1, NFIL3, NFKBID, NMD3, NPIPB2, NRP1, NSD1, NSMCE1, NUDT14, OCIAD2, OST4, OTULIN, OXR1, PAM, PAPOLA, PAPSS1, PARP6, PARP8, PCDH9, PCNX4, PDHX, PDK3, PDZD2, PDZK1, PFDN5, PFN1, PGGHG, PHF20, PHF3, PIK3CA, PLAAT4, PLAUR, PLCG2, PLIN2, POLR1C, POLR1F, POLR2G, POLR2L, PPFIBP1, PPIB, PPIF, PPIL2, PPIP5K2, PPP1R9A, PRDM2, PRDX1, PRDX6, PRKAR2A, PRKCA, PRKRA, PSEN2, PSMB3, PSME1, PTGS2, PWWP3A, RAB11A, RAB4A, RABEP1, RAC2, RAD21, RBM5, RCAN1, RCOR3, RESF1, REV3L, RGCC, RGS1, RGS10, RNF10, RNF4, RO60, ROMO1, RPL10A, RPL11, RPL12, RPL18, RPL19, RPL23, RPL24, RPL26, RPL27, RPL27A, RPL29, RPL30, RPL31, RPL32, RPL34, RPL35, RPL35A, RPL36, RPL36AL, RPL37, RPL37A, RPL38, RPL39, RPL41, RPL8, RPLP0, RPLP1, RPLP2, RPS11, RPS12, RPS13, RPS14, RPS15, RPS16, RPS18, RPS19, RPS20, RPS21, RPS23, RPS24, RPS25, RPS27, RPS27A, RPS27L, RPS29, RPS4X, RPS4Y1, RPS5, RPS9, RSRP1, RUNX2, RYK, S100A10, S100A11, S100A4, S100A6, S100PBP, S1PR1, SCN1B, SDC4, SDCBP, SEC61B, SEC61G, SECISBP2L, SERINC3, SERPINA11, SERPINB9, SESN1, SETDB1, SF3B1, SF3B5, SFI1, SGK1, SGPL1, SH3BGRL3, SIPA1L1, SKIL, SLC16A3, SLC20A1, SLC25A46, SLC2A3, SLC41A1, SLIRP, SLMAP, SMAD3, SMOX, SNRPC, SNRPD2, SNX10, SOD1, SP3, SPECC1, SPINK2, SPRY1, SQSTM1, SREK1, SRGN, SRRM1, SRRM2, SRSF10, SRSF11, SRSF2, SRSF3, SRSF7, SSBP1, SSR1, SSR4, STAC, STK17A, STRBP, SUN1, SYNGAP1, SYTL2, TAF15, TAGAP, TAMM41, TAOK1, TARDBP, TBC1D31, TCIRG1, TCP1, TFG, TGM2, THBS1, THEMIS, THOC2, TIMP1, TLN1, TMEM164, TMEM258, TMEM41A, TMOD3, TMSB10, TMSB4X, TNFRSF18, TNRC6A, TNRC6B, TOB1, TOMM7, TOX4, TRAPPC1, TRIM4, TRMT112, TRPM7, TSC22D1, TSPO, TSTD1, TTC3, TTC39C, TUT4, TXN, TXNIP, TYROBP, UBA2, UBA52, UBASH3A, UBL5, UBL7, UFC1, UNG, UQCR10, UQCRH, USP1, USP3, USP39, USP9Y, UTRN, UXT, VAMP5, VAMP8, VIM, VOPP1, VPS25, WASHC4, WDR74, WDR83OS, WSB1, XCL1, XCL2, XIAP, YTHDF2, YY1, ZBTB1, ZBTB25, ZBTB35, ZBTB38, ZFP36L1, ZFYVE9, ZNF143, ZNF195, ZNF226, ZNF266, ZNF292, ZNF302, ZNF44, ZNF441, ZNF451, ZNF638, ZNF660, ZNF800, ZNF83, ZNF91
Column: 41422_2020_445_MOESM11_ESM.xlsx-Cluster_1-MAST_differential_expression_analysis_between_cluster_1_vs_cluster_0_3_and_14
Caption: Supplementary Data S2

Paper: PMC8089104 (part 2 of 3)
